Paper: PMC7092975
Source: Rummagene, which extracts columns of genes from supplementary tables. Genes are given as human symbols even where the study used another organism, and not in the table's order.

Column: pone.0230601.s006.xlsx-Sheet1-Unnamed_2
Caption: the alignment of the genetic linkages and physical maps (based on IWGSC RefSeq v1.0) (**S5 Table**)  Blast results for aligning all the markers sequence from QTL cluster confidence interval with the wheat reference genome (IWGSC RefSeq v1.0).(XLSX)  Click here for additional data file
Genes (8): C12orf57, C2, C3, C4A, C5, C6, C7, C9

Column: pone.0230601.s005.xlsx-Sheet1-Unnamed_1
Caption: highly homologous, with 282 high confidence (HC) and 57 low confidence (LC) candidate genes (**S4 Table**)  Predicted candidate genes corresponding to the DArT/SNPs markers associated to the QTL clusters for quality traits based on IWGSC RefSeq v1.0.(XLSX)  Click here for additional data file
Genes (7): C12orf57, C2, C3, C4A, C5, C7, C9
